Gene lists read by software from the paper's tables and supplementary files (Rummagene). Names were converted to human gene symbols, whatever the organism studied; row order is not kept.

Genes (580): A1CF A2M ABAT ABCC6 ACADL ACE2 ACSM3 ACTA2 ACTN1 ADA ADA2 ADAMTS1 ADAP2 ADGRE2 ADGRE5 ADH6 ADRB2 AEBP1 AFM AGMAT AGTR1 AKR7A3 ALB ALDH1L1 ALDH4A1 ALDH6A1 ALDH8A1 ALDOB ALOX5 ANGPTL3 ANK2 ANKS1B ANXA6 AOAH AOC1 APLNR APOBEC3A APOBEC3B APOC1 APOC3 APOH APOLD1 APOM AQP2 AQP9 ARG2 ARHGAP15 ARHGEF26 ARHGEF6 ARL4C ARPC1B ASPA ASS1 ATP6V0A4 AVPI1 AZGP1 B3GALT2 BAG2 BASP1 BBOX1 BCL2A1 BHMT BHMT2 BMP2 BTK C1QA C1QB C1orf21 C3 C3AR1 C5AR1 CA10 CA2 CALB1 CALHM2 CALML3 CASP1 CASP4 CAVIN3 CBR3 CCDC91 CCL2 CCL20 CCL4 CCL5 CCL8 CCNB2 CCR1 CCR2 CCRL2 CD14 CD163 CD247 CD248 CD300A CD36 CD37 CD44 CD48 CD52 CD53 CD86 CDC20 CDH11 CDH16 CDHR5 CDO1 CDR2L CEBPA CEBPD CEMIP2 CEP55 CFB CFD CFP CHRDL1 CISH CKLF CLCNKB CLDN8 CLEC10A CLEC5A CLEC7A COL15A1 COL1A1 COL1A2 COL3A1 COL4A1 COL4A2 COL5A2 COL6A3 COLEC11 COMP CORO1A CORO1C COTL1 CPA4 CPNE6 CPVL CR2 CRIP1 CRTAC1 CRYM CSF1R CST6 CST7 CSTA CSTB CTSS CTSV CUBN CX3CR1 CXCL1 CXCL10 CXCL14 CXCL6 CXCR4 CYBB CYP17A1 CYP24A1 CYP26B1 CYP27B1 CYP2B6 CYP3A5 CYP3A7 CYP4A11 CYP4F2 CYRIA CYTIP DAO DCXR DDC DDIT4 DDX39A DEFB1 DIO1 DKK3 DLGAP5 DNAJB1 DNMT1 DOCK10 DOCK2 DOK2 DPP6 DPYS ECHDC3 ECM1 EGF EGR1 EHHADH ELOVL4 EMP3 ENO2 EPB41L2 EPCAM EPHX2 ESM1 ESRRG ETNK2 EVA1B EVI2A EVI2B EXPH5 EZH2 FABP1 FABP4 FAR2 FBP1 FBXO21 FCER1G FCGR2B FCGR3B FCN1 FGL2 FGR FHL2 FKBP11 FKBP5 FMO1 FN1 FOSB FPR3 FRZB FSCN1 FTCD FXYD5 G6PC1 GAS2 GATA3 GATA6 GATM GBA3 GBP1 GBP2 GDF15 GEM GGH GHR GIMAP4 GIPC2 GJA4 GK GLDC GLIPR1 GLYAT GMFG GNA15 GNLY GPR65 GSTA1 GSTA3 GZMA GZMB GZMH H2BC21 HAO2 HBB HCK HCLS1 HGD HHEX HK3 HLA-DQB1 HLX HMGCS2 HMOX1 HOPX HPD HPN HPSE HRG HSD11B2 HSD17B2 HTR2B ICAM2 ID1 IDO1 IER5 IFI16 IFI30 IFI35 IFI44 IFIH1 IFITM1 IGF1 IGFBP6 IGSF6 IL10RA IL1B IL32 IRF1 IRF7 IRF8 ISG15 ISG20 ITGAM ITGB2 JCAD JPT1 KCNJ1 KCNJ2 KCNK5 KCNMB1 KHK KIF20A KL KLF9 KLK1 KNG1 KPNA2 KRT19 LAIR1 LAPTM5 LCP1 LCP2 LEFTY1 LGALS1 LGALS3 LHFPL2 LILRB2 LIPA LPAR6 LPL LPXN LRRC19 LRRC2 LRRC32 LST1 LTB LTF LY86 LY96 LYN LYPD1 LYZ MACROD1 MAN2B1 MANF MAOA MAP4K4 MARCO MBD1 MCAM MECOM MEF2C MELK MEST MGAM MGLL MICAL1 MICALL2 MICB MLLT11 MNDA MS4A4A MS4A6A MSX1 MT1G MT1X MUC13 MX1 MX2 MYO1F MYOZ2 MYRIP NAT8 NCF2 NCF4 NDC80 NETO2 NFIL3 NFKBIE NIBAN1 NID2 NKG7 NMI NNMT NOSIP NOX4 NR3C2 NR4A1 NR4A2 NT5DC2 OAS1 OAS2 OGDHL P2RY13 PAH PARP12 PBK PBLD PCDH12 PCK1 PCK2 PDK4 PECAM1 PER1 PFN1 PGF PHLDA2 PILRA PIPOX PLA2G4A PLA2G7 PLAAT4 PLAC8 PLEK PLEKHO1 PLEKHO2 PLG PLK2 PLPPR1 PMP22 POSTN PPARG PPARGC1A PPP1CA PPP1R3C PRC1 PRF1 PRKAR2B PRODH2 PRSS23 PRSS8 PSMB10 PSMB9 PTGER2 PTPN6 PTPRC PTPRE PTX3 PVALB PXDN PYCARD PYGL QPCT RAC2 RALYL RAPGEF5 RASL11B RASL12 RASSF2 RBP4 RFTN1 RGS4 RHCG RHOC RIDA RNASE4 RNASE6 RNF186 RRM2 S100A4 S100A8 SAC3D1 SAMSN1 SASH3 SCG5 SDC1 SDF2L1 SELE SERPINA3 SERPINA5 SERPINA6 SERPINH1 SH2B3 SH3BGRL3 SH3GL2 SH3YL1 SHANK2 SHMT1 SLA SLC10A2 SLC12A1 SLC12A3 SLC13A1 SLC13A2 SLC13A3 SLC15A3 SLC16A4 SLC17A1 SLC17A3 SLC19A2 SLC22A11 SLC22A5 SLC22A6 SLC22A8 SLC26A4 SLC27A2 SLC27A3 SLC34A1 SLC37A4 SLC3A1 SLC43A3 SLC47A1 SLC4A4 SLC5A12 SLC6A13 SLC6A16 SLC7A9 SLCO4C1 SMAGP SNAI2 SOD2 SOWAHC SOX17 SOX18 SOX4 SPHK1 SPINK1 SPON2 SPSB1 SRPX SRPX2 SST STK10 SUGCT SYNM SYT12 TACC3 TAGLN TAP1 TBX3 TCF4 TCIM TCIRG1 TEAD4 TFPI2 TGFBI THBD THBS2 THEMIS2 TIGAR TIMP1 TIPARP TLN2 TLR1 TLR2 TM4SF1 TMSB10 TMSB15A TNC TNFAIP8 TNFRSF11B TNFRSF12A TNFRSF1B TNFSF10 TNNC1 TNNT2 TOP2A TOR4A TRAF3IP3 TREH TRPV2 TSC22D3 TSPAN13 TUBB6 TWIST1 TYMS TYROBP UBD UBE2C UCP2 UGT2A3 UMOD UPB1 UPP1 USH1C USP46 VAV1 VCAN VEGFC VNN2 VSIG4 WFDC1 XPNPEP2 XYLT1 ZBTB16 ZNF189 ZNF331
Column: 12882_2022_2779_MOESM1_ESM.xls-Glo_DEGs-Tag
Caption: group and the control group. In glomerular samples, 583 DEGs were detected, which comprised 2**1**  Additional file 1

Genes (266): ADIRF ADM AFM AGXT AIFM1 ALB ANXA1 ANXA2 ANXA3 APOC1 APOC3 APOD APOH APOM ARPC1B ATF3 C1QA C1QB C1R C1S C2 C3 CACNB1 CACNB2 CCL19 CCL20 CCN1 CCN2 CCPG1 CD1A CD52 CDH6 CEBPB CEBPD CFB CHI3L1 CHP2 CHRD CISH CKLF CLIC5 CLU CNOT8 COL1A2 COL3A1 COL4A1 COL4A2 COL6A3 COX5A CSTA CTSS CTSV CUL3 CX3CR1 CXCL6 CXCL9 CYP24A1 CYP27B1 CYP3A5 CYP3A7 CYP4A11 DCAF1 DDIT4 DDR1 DEFB1 DPEP1 DPP6 DPYS DSE DUSP1 DUSP6 EEF1AKMT3 EGF EGR1 ELL2 ELOVL6 ENTPD4 ESM1 ETNK2 EVI2A F3 FABP1 FBP1 FBXO21 FEZ2 FGB FGF1 FGG FKBP5 FLRT3 FOS FOSB FTCD G0S2 G6PC1 GADD45A GADD45B GALNT7 GBP2 GGH GNA14 GPC3 GPR68 GSTA1 GUCY1B1 GZMA H3C1 HAT1 HBB HCLS1 HERC6 HLA-B HLA-DMA HLA-DPA1 HLA-DQB1 HLA-DRA HLA-DRB1 HLA-F HMGCS2 HPD HPGD HRG HSPA6 HTRA1 IFI16 IFI27 IFI44 IFIH1 IFIT2 IFIT3 IL6R ITGB2 ITGB6 JUNB KLF6 KLF9 KLK1 KRT19 KSR1 LCN2 LEFTY1 LGALS1 LTB LTF LUM LY75 LY96 LYZ MAFF MME MMP7 MNDA MNS1 MS4A6A MT1X MTNR1A MX1 NEDD9 NFKBIA NNMT NPHS1 NR4A1 NR4A2 OGFRL1 OLFM4 P4HA1 PARP12 PAX8 PCK1 PCOLCE2 PDK4 PER1 PLAAT4 PLAC8 PLG PLK2 PLSCR1 PLTP PMPCB PODXL POSTN PPP1R16B PRODH2 PSMB10 PSMB8 PSMB9 PTCD2 PTGDS PTPRO PVALB PYCARD QPCT RAB33A RARRES1 REG1A RETREG1 RGCC RGS2 RHCG RHOB RNF186 RRM2 RUVBL1 S100A11 S100A8 SCAF11 SCGB1D2 SEL1L3 SERPINA3 SERPINE2 SERPINF1 SERPING1 SGK1 SLC12A3 SLC19A2 SLC4A4 SLCO4A1 SLPI SOD2 SOX4 SPOCK1 SPON2 STAT1 STEAP1 TAC1 TBPL1 TGFBI TGFBR3 THBS2 TIMP1 TIPARP TKFC TMEM100 TMEM140 TNC TNFAIP8 TNFRSF11B TNFSF9 TNNT2 TPM1 TREH TRIM22 TSC22D3 TSKU TSPAN8 TTC39A TYRP1 UBD UBE2L6 UPB1 UTF1 VCAN VCL VIP VSIG4 WFDC2 XPO1 YJU2B ZC3H12A ZFP37 ZNF146 ZNF212 ZNF217 ZNF331 ZNF592 ZNF682
Column: 12882_2022_2779_MOESM1_ESM.xls-Tub_DEGs-Tag
Caption: group and the control group. In glomerular samples, 583 DEGs were detected, which comprised 2**1**  Additional file 1

Paper: PMC9008921
